Paper: PMC11165785 (part 3 of 4)
Source: Rummagene, which extracts columns of genes from supplementary tables. Genes are given as human symbols even where the study used another organism, and not in the table's order.

Column: 40246_2024_629_MOESM1_ESM.xlsx-Table_S3-Unnamed_4
Genes (1602): A1BG, AADAC, AADAT, AASS, ABHD15, ABHD8, ABTB1, ACD, ACKR2, ACOT4, ADA, ADAM12, ADAM22, ADAMTSL3, ADCY1, ADGB, ADGRG2, ADGRG3, ADNP, ADNP2, ADO, ADRA1D, AEBP2, AFTPH, AGMAT, AGTRAP, AHCTF1, AHCYL2, AHI1, AHNAK2, AIMP2, AIP, AK1, AKAP5, AKAP9, AKIP1, AKT1S1, ALYREF, ANAPC1, ANAPC11, ANGEL2, ANGPTL1, ANGPTL5, ANKAR, ANKFN1, ANKHD1-EIF4EBP3, ANKMY2, ANKRD12, ANKRD17, ANKRD18A, ANKRD36B, ANKRD39, ANKRD44, ANXA4, APLP1, AREL1, ARF1, ARFGEF2, ARFRP1, ARGLU1, ARHGAP1, ARHGAP22, ARHGAP29, ARHGAP32, ARHGAP9, ARHGDIA, ARHGEF12, ARHGEF26, ARHGEF28, ARHGEF35, ARHGEF38, ARHGEF7, ARL17A, ARL4A, ARL5A, ARNT, ARRDC2, ARRDC3, ARSA, ASB14, ASB8, ASF1B, ASPHD1, ATF5, ATF7IP, ATF7IP2, ATG101, ATG14, ATG2B, ATL2, ATRN, ATRX, ATXN2, ATXN3, ATXN7, ATXN7L1, AURKAIP1, AURKB, AVIL, B9D2, BAG5, BANP, BAX, BBS9, BCAR1, BCAS3, BCL2A1, BCL2L12, BCL3, BCL7B, BCLAF1, BCLAF3, BCO2, BEND7, BID, BIN1, BIRC3, BIRC5, BIRC6, BLOC1S4, BLOC1S5, BLTP1, BLVRA, BMAL1, BMPER, BOD1L1, BPTF, BRAF, BRMS1, BRWD1, BRWD3, BSG, BTBD19, C1QTNF5, C1QTNF6, C1QTNF7, C2CD3, C4A, C5AR2, CA13, CAB39L, CACFD1, CALCOCO2, CALML4, CAMK4, CAMP, CANT1, CAPN14, CAPN7, CARM1, CARMIL1, CATSPERQ, CBX2, CBX8, CCDC107, CCDC14, CCDC146, CCDC157, CCDC160, CCDC167, CCDC17, CCDC180, CCDC184, CCDC191, CCDC32, CCDC47, CCDC71L, CCDC74B, CCDC85B, CCDC86, CCDC93, CCIN, CCL17, CCL28, CCL3, CCL4, CCL7, CCNH, CCNJL, CCNL2, CCNT1, CCRL2, CD151, CD160, CD1A, CD1C, CD1E, CD2BP2, CD300A, CD300C, CD300E, CD300LB, CD300LF, CD320, CD44, CD68, CD7, CD72, CD80, CDC25B, CDC25C, CDC42EP5, CDHR1, CDK12, CDK13, CDK16, CDK2AP2, CDKAL1, CDKL1, CDKN2A, CDNF, CDPF1, CDR2L, CDT1, CDX4, CEACAM21, CEACAM3, CEACAM4, CEMIP, CENPC, CENPM, CENPX, CEP126, CEP128, CEP192, CEP350, CEP57, CEP95, CERS6, CFAP44, CFL1, CFP, CHAMP1, CHCHD5, CHD2, CHD8, CHD9, CHL1, CHMP6, CHMP7, CHPF, CHST1, CHST10, CHST13, CHST6, CIB1, CISD3, CISH, CLASP1, CLASP2, CLCA4, CLCC1, CLDN1, CLDN10, CLDN20, CLDN23, CLDN34, CLDN8, CLIC1, CLK2, CMYA5, CNIH3, CNN2, CNPY4, CNTN3, CNTNAP3, CNTRL, COA3, COA5, COG5, COMMD3, COMMD4, COMMD5, COPRS, COPS6, COPS7A, CORO7-PAM16, COTL1, COX20, COX4I2, CPEB3, CPT2, CRBN, CREB3, CREBRF, CRELD2, CRHR2, CRIP2, CRIPT, CRISPLD1, CRMP1, CS, CSF3, CSPP1, CSRNP3, CTCF, CTLA4, CTPS2, CTSB, CTSL, CTTNBP2, CTU1, CTU2, CUEDC2, CUL4A, CWC25, CXCL13, CXCL16, CXCL2, CXCL3, CXCL5, CXCL6, CXXC5, CYB561D2, CYLD, CYTL1, DAZAP1, DBX2, DCAF1, DCAF5, DCAF8, DCLK1, DCP1A, DCTD, DDHD1, DDHD2, DDIT4, DDX17, DDX25, DDX28, DDX31, DDX46, DDX5, DDX55, DEF8, DENND4A, DENND4C, DEPDC5, DHRS12, DHRS13, DHRS4L2, DHX15, DHX8, DKK2, DKK4, DMAC2, DMD, DMTF1, DMXL1, DOCK1, DOCK9, DOHH, DOK3, DOLK, DPEP2, DPH6, DPP3, DPP6, DPYSL4, DRC11, DRG2, DSC3, DSP, DST, DTYMK, DUSP23, DYM, DYRK1A, DYRK4, E2F1, EBLN2, EBNA1BP2, ECT2L, EDRF1, EEF1AKMT2, EFCAB6, EFHC1, EGFR, EGLN1, EHD1, EIF2AK1, EIF4A3, EIF4EBP2, EIF4ENIF1, EIF5A, EIPR1, ELF1, ELF2, ELFN1, ELOF1, ELP2, ELP5, ELP6, EMB, EMC8, EML4, EMX1, ENOSF1, ENOX1, ENPP3, ENTPD4, EP300, EPB41L4A, EPC1, EPHA4, EPHB2, EPM2AIP1, EPOR, EPS15, ERAP1, ERBIN, ERICH1, ERICH4, ESRRG, ESYT1, ESYT2, ETNK1, EXOC3L1, EXOC4, EXOC6B, EXOSC4, EXPH5, EYS, F2RL3, FAABTP, FAAP24, FADD, FAF1, FAH, FAN1, FBXL12, FBXL15, FBXL3, FBXL4, FBXL6, FBXO22, FBXO6, FBXW2, FBXW9, FCN1, FCN3, FCRLA, FDX2, FEN1, FES, FEZ1, FFAR2, FFAR4, FGF14, FGFR4, FGFRL1, FGR, FIBP, FIP1L1, FJX1, FLOT1, FLT3, FMN1, FN3KRP, FNBP4, FNDC4, FOXD1, FOXF1, FOXF2, FOXJ3, FOXL1, FOXO1, FOXP3, FOXRED1, FOXS1, FPR2, FRMD4B, FRYL, FRZB, FSIP2, FSTL3, FUOM, FZD2, GAL, GALK1, GALNS, GALNT2, GAPVD1, GARNL3, GATAD1, GATAD2B, GBP4, GCM2, GDF15, GDF6, GDPGP1, GGACT, GGN, GGNBP2, GIGYF2, GK5, GLCCI1, GLDC, GLIPR2, GLIS1, GLMP, GLT1D1, GLYR1, GMPPA, GMPPB, GNAS, GNPDA1, GNRH1, GOLGA1, GOLGB1, GOSR1, GPATCH2L, GPATCH3, GPBP1L1, GPCPD1, GPKOW, GPR107, GPR155, GPR161, GPR162, GPR18, GPR21, GPR22, GPR4, GPR52, GPR68, GPR75, GPR82, GPR84, GPSM2, GPSM3, GRAP, GRB2, GREB1L, GREM1, GRIP1, GSAP, GSDMB, GSDMD, GSK3B, GSS, GSTA3, GSTO2, GTF2I, GUCD1, HAGHL, HAPLN3, HAS1, HAX1, HBP1, HCK, HDHD2, HEATR1, HEATR5B, HECTD1, HECTD4, HELZ2, HERC3, HEYL, HHIPL1, HIPK1, HMBOX1, HMBS, HMG20A, HNRNPA1L2, HNRNPA3, HNRNPDL, HNRNPH1, HNRNPH3, HOXA2, HOXA5, HOXB4, HOXD1, HOXD13, HOXD8, HPGDS, HPS4, HPSE2, HSD11B1L, HSD17B4, HTRA2, HTT, HYAL2, HYOU1, ICAM3, ICE1, IFRD2, IFT38, IGF1R, IGIP, IKZF2, IL18, IL20, IL20RB, IL4I1, IL7, IMMP2L, IMPDH1, INO80, INO80D, INTU, IRAK1, IRF7, IRF9, ISCA2, ISG15, ISOC1, ISOC2, ITM2B, ITPA, ITPK1, IVNS1ABP, JAK1, JAK2, JAK3, JOSD2, KANSL1, KANSL1L, KAT6B, KBTBD12, KDM3A, KDM4C, KDM5A, KDM6A, KIAA0040, KIAA1328, KIF16B, KIF21B, KIF3C, KIF5A, KLF12, KLF3, KLF5, KLF8, KLHDC2, KLHDC9, KLHL35, KLHL41, KLHL6, KLK6, KMT2C, KNDC1, KPNA5, KRABD1, KRT32, KXD1, L2HGDH, LAG3, LANCL1, LASP1NB, LAYN, LBP, LCA5L, LCOR, LEAP2, LENG1, LENG9, LETMD1, LGR4, LHX2, LIMK1, LIN37, LIPT2, LLGL1, LMNB2, LNPEP, LONRF1, LOXL2, LPCAT1, LPIN2, LRCH1, LRFN3, LRIG2, LRP1B, LRP6, LRRC10B, LRRC19, LRRC23, LRRC27, LRRC3, LRRC36, LRRC37B, LRWD1, LSG1, LST1, LUC7L, LUC7L3, LYL1, LYPD1, LYPD6B, LYST, MAB21L3, MACF1, MACROD2, MAD2L1BP, MAD2L2, MAGEL2, MAK, MAP1S, MAP2K1, MAP3K13, MAP4K3, MAPK11, MAPK12, MAPKAPK2, MARCKS, MARCKSL1, MARF1, MBD5, MBNL1, MBOAT7, MBTD1, MCAM, MCCC1, MCEMP1, MCHR1, MCM2, MCM9, MCOLN2, MCRS1, MDGA1, MDK, MDM4, MED1, MED10, MED11, MED13L, MED16, MED23, MED25, MEF2A, MEFV, MEGF11, MEGF9, MEIS3, MESP2, METTL1, METTL16, METTL8, MEX3A, MEX3B, MFAP2, MFNG, MFSD2A, MGA, MGAM, MICB, MIPEP, MITF, MKRN1, MLF2, MLH3, MMP11, MMP15, MMP21, MMP25, MMP8, MOB1B, MOB3C, MOCS1, MOK, MON2, MORC4, MPDU1, MPG, MPHOSPH8, MPLKIP, MPV17L2, MRAP2, MRE11, MRGBP, MRPL10, MRPL14, MRPL17, MRPL20, MRPL21, MRPL27, MRPL28, MRPL51, MRPL52, MRPL53, MRPL54, MRPL55, MRPS12, MRPS18A, MRPS2, MRPS25, MRPS27, MRPS30, MRRF, MRTO4, MSANTD2, MSI2, MSL1, MSL2, MSRA, MSRB1, MSRB2, MSS51, MSX1, MTERF2, MTERF4, MTFP1, MTMR10, MTMR12, MTMR7, MTPAP, MTURN, MTX1, MUL1, MUS81, MYB, MYDGF, MYEF2, MYO1G, MYO5C, MYO7A, MYO9A, MYOT, MYOZ2, N4BP2L2, NAA38, NAALADL1, NAALADL2, NAB1, NACAD, NADK, NAF1, NANOG, NANS, NAP1L2, NAP1L4, NARF, NAXE, NBAS, NBEA, NBEAL1, NCBP3, NCKAP5, NCLN, NCOA1, NCOA2, NCOA3, NCOA6, NCOR1, NCSTN, NDN, NDP, NDUFAF7, NDUFAF8, NEB, NEBL, NECAP1, NECTIN2, NEK10, NEK3, NEK5, NFKBIL1, NFRKB, NFS1, NHLRC2, NIPAL2, NIPBL, NKAPL, NKTR, NLGN1, NMB, NME1-NME2, NME4, NMRAL1, NMT2, NODAL, NOL9, NOM1, NOS3, NOSIP, NOSTRIN, NOTCH2, NOTCH4, NOVA1, NOX1, NPAS2, NPIPA1, NPIPB5, NPM3, NPTX2, NPY5R, NR2C2AP, NRDC, NRG4, NRM, NRXN2, NSD1, NSMAF, NSMCE1, NSMCE4A, NSMF, NTHL1, NTMT1, NTNG2, NTSR1, NUBP1, NUBPL, NUDT13, NUDT14, NUP188, NUP205, NUP214, NUP98, NVL, NXN, NXT1, OAZ3, OCEL1, OCRL, OGFRL1, OGT, OIT3, OMA1, OMG, OPHN1, ORAI2, OSBP, OSM, OTUD6A, OVCH2, OXGR1, OXR1, P3H2, P3H4, PACRG, PAIP2B, PALD1, PALMD, PAMR1, PAN3, PANK3, PANX2, PAPSS1, PAQR4, PARD3, PARG, PARP2, PATJ, PAXBP1, PBOV1, PCBD2, PCBP3, PCGF3, PCGF5, PCID2, PCLO, PCM1, PCMTD2, PCTP, PCYOX1, PDAP1, PDC, PDCD4, PDPN, PDRG1, PDZK1, PER2, PEX1, PF4, PGAP1, PGLS, PGP, PGRMC2, PHB1, PHC3, PHF19, PHF3, PHF7, PHIP, PIH1D1, PKHD1L1, PKN3, PLAC8, PLAC8L1, PLP2, PLXDC2, PLXNA2, PM20D2, PMS2, PNISR, PNKD, PNMA1, PNMA8A, PNPLA3, POGK, POGZ, POLK, POMZP3, PON3, POPDC3, POU2F1, PPARA, PPIC, PPIP5K1, PPTC7, PPWD1, PRADC1, PRAG1, PRDX5, PREB, PRF1, PRG4, PRLR, PRND, PROC, PROK1, PROK2, PROSER1, PRP4K, PRPF3, PRPF38A, PRPF8, PRR14L, PRR19, PRR29, PRR5L, PRRC2C, PRRX2, PSD, PSD3, PSEN2, PSRC1, PTAFR, PTAR1, PTCD3, PTCHD3, PTGR3, PTK7, PTTG1IP, PUM1, PUM2, PURA, PWWP2A, PYCR1, PYCR3, QRICH1, R3HDM2, R3HDM4, RAB11FIP5, RABGAP1, RABGAP1L, RAD23B, RAD51B, RAD52, RAD9B, RAF1, RAMP1, RANBP1, RANBP2, RANGRF, RAPGEF6, RASAL2, RASAL3, RASGRP4, RASIP1, RASSF1, RBL2, RBM12, RBM25, RBM26, RBM27, RBM33, RBM38, RBM39, RBM4, RBM4B, RBM5, RBM6, RC3H1, RCOR3, REL, REPS1, RER1, REST, RETN, RFNG, RFXANK, RGL3, RGS19, RGS22, RGS3, RHBDD3, RHOG, RHOT1, RIC8A, RIF1, RIPPLY3, RITA1, RMP64, RNASEH1, RNF13, RNF144B, RNF157, RNF170, RNF180, RNF181, RNF215, RNF25, RNF32, RNF38, RNF43, ROM1, ROMO1, ROPN1L, RORA, RPP21, RPP25, RPRD2, RPS19BP1, RPUSD1, RRAGA, RRBP1, RSAD2, RSBN1, RSF1, RSRP1, RTN3, RTN4RL2, RUFY3, RUVBL1, RUVBL2, RYK, S1PR4, SAC3D1, SBNO2, SCAF11, SCAF4, SCAF8, SCAI, SCAMP3, SCAMP5, SCEL, SCG5, SCIN, SCLY, SDF2, SDF2L1, SDHAF1, SDS, SDSL, SEC61A2, SECISBP2, SENP2, SENP6, SENP7, SEPSECS, SERINC3, SERINC5, SERTAD3, SESN1, SETD2, SETD3, SETD5, SETD7, SETX, SEZ6L2, SFMBT1, SFT2D2, SGMS1, SH2B2, SH2D3C, SH3BGRL2, SH3D19, SH3RF2, SHARPIN, SHISA2, SHISA4, SHISA9, SHKBP1, SHMT2, SHROOM2, SIGLEC12, SIGLEC14, SIGLEC5, SIGLEC7, SIGLEC9, SIMC1, SIN3A, SIPA1, SIRPA, SIRT6, SIX1, SIX2, SIX4, SLC38A12, SLC51B, SLC75A1, SLC9D1, SLIT2, SMAD4, SMAD5, SMC1A, SMC5, SMUG1, SNAI1, SNAPIN, SNRNP25, SNRNP48, SNRPB, SNRPC, SNX18, SNX22, SNX27, SOCS1, SOCS3, SON, SORCS1, SOS2, SOX17, SOX18, SOX6, SP4, SPACA4, SPAG7, SPATA18, SPATA2L, SPG11, SPICE1, SPIN1, SPOCD1, SPP1, SPPL3, SRA1, SREK1, SRM, SRRM1, SRSF11, SRSF4, SRSF6, SSBP2, SSNA1, SST, ST13, ST7L, STAG1, STAMBP, STAMBPL1, STAR, STC2, STK25, STK32A, STK32C, STOML2, STPG2, STX10, STX17, STXBP5, SUDS3, SUGP2, SULF2, SUN1, SURF4, SV2A, SVIP, SWI5, SYCE1L, SYCE2, SYCP3, SYNDIG1, SYT7, SYTL5, SZRD1, TACO1, TADA1, TADA3, TANGO2, TARBP1, TARBP2, TARDBP, TBC1D32, TBCB, TBL2, TBXA2R, TCERG1, TCF20, TDRD3, TEAD4, TET1, TET2, TFCP2, TFE3, TFPT, THADA, THEMIS2, THOC2, THOC6, THUMPD1, TIA1, TIGD1, TIGD3, TIMELESS, TIMM10, TIMM10B, TIMM13, TIMM22, TIMM50, TKT, TLK2, TLL1, TLNRD1, TLR3, TM6SF2, TMC6, TMED1, TMED4, TMED8, TMED9, TMEM101, TMEM120A, TMEM131, TMEM132A, TMEM141, TMEM147, TMEM150B, TMEM158, TMEM163, TMEM181, TMEM198, TMEM200C, TMEM212, TMEM222, TMEM237, TMEM245, TMEM26, TMEM39B, TMEM43, TMEM50B, TMEM74, TMSB10, TMT1B, TMTC2, TMUB1, TNRC6A, TNRC6B, TNS4, TOMM20, TOMM40, TOMM40L, TOP2B, TOX3, TP53I13, TP63, TPGS1, TPP2, TRADD, TRAF4, TRAFD1, TRAPPC1, TRAPPC10, TRAPPC2L, TRAPPC4, TRAPPC5, TREM1, TREM2, TREML1, TREML2, TRIM33, TRIM46, TRIM52, TRIM66, TRMO, TRMT112, TSC1, TSEN2, TSEN34, TSHR, TSSC4, TSSK1B, TST, TTBK2, TTC14, TTC17, TTC21B, TTC3, TTC38, TTC39C, TTI1, TTN, TTYH3, TULP4, TUSC1, TUSC2, TYMS, TYW1, TYW1B, U2SURP, UAP1L1, UBE2L3, UBE2S, UBE3A, UBE4A, UBE4B, UBL4A, UBN2, UBP1, UBR2, UBR3, UBR4, UBR5, UBXN4, UBXN7, UFSP1, UGT8, UHRF1, UIMC1, ULK4, UNC5A, UNC5B, UPF3A, UQCC2, UQCC3, UQCRC2, URB1, USF1, USF3, USP24, USP3, USP31, USP34, USP4, USP42, USP45, USP48, USP49, USP54, USP7, UVRAG, VASP, VAT1L, VAV1, VAV2, VAV3, VEGFC, VMO1, VN1R1, VNN2, VPS13A, VPS13B, VPS13C, VPS13D, VPS25, VPS36, VPS41, VPS53, VPS8, VSTM1, VWA1, VWA8, VWC2, WAPL, WDFY3, WDR11, WDR13, WDR18, WDR33, WDR45, WDR46, WDR47, WDR54, WDR55, WDR59, WDR5B, WDR7, WDR72, WDR86, WEE1, WIF1, WNK1, WWP1, XPO7, XRN1, XRRA1, YIF1A, YIF1B, YLPM1, YTHDC1, YTHDC2, YY1AP1, ZBTB25, ZBTB39, ZBTB44, ZC3H11A, ZC3H13, ZFP14, ZFP3, ZFP62, ZFPL1, ZHX3, ZKSCAN1, ZKSCAN3, ZKSCAN7, ZNF107, ZNF12, ZNF134, ZNF136, ZNF138, ZNF14, ZNF154, ZNF160, ZNF169, ZNF17, ZNF19, ZNF197, ZNF207, ZNF224, ZNF236, ZNF239, ZNF248, ZNF264, ZNF266, ZNF273, ZNF280D, ZNF292, ZNF317, ZNF326, ZNF337, ZNF33A, ZNF34, ZNF343, ZNF347, ZNF350, ZNF37A, ZNF382, ZNF397, ZNF407, ZNF418, ZNF419, ZNF43, ZNF433, ZNF44, ZNF440, ZNF441, ZNF443, ZNF451, ZNF493, ZNF502, ZNF506, ZNF507, ZNF510, ZNF511, ZNF514, ZNF519, ZNF528, ZNF529, ZNF530, ZNF540, ZNF543, ZNF544, ZNF548, ZNF551, ZNF573, ZNF577, ZNF585B, ZNF586, ZNF587, ZNF587B, ZNF593, ZNF605, ZNF620, ZNF621, ZNF622, ZNF638, ZNF649, ZNF655, ZNF665, ZNF671, ZNF682, ZNF69, ZNF697, ZNF700, ZNF709, ZNF71, ZNF711, ZNF718, ZNF727, ZNF736, ZNF749, ZNF75A, ZNF766, ZNF775, ZNF776, ZNF782, ZNF789, ZNF790, ZNF791, ZNF793, ZNF800, ZNF808, ZNF814, ZNF83, ZNF836, ZNF844, ZNF91, ZSCAN26, ZXDC, ZYX

Column: 40246_2024_629_MOESM1_ESM.xlsx-Table_S4-Unnamed_1
Genes (860): ABCA1, ABCA13, ABCA2, ABCA3, ABCA5, ABCB6, ABCB9, ABCC10, ABCD1, ABCD4, ABHD6, ACAN, ACE, ACLY, ACP2, ACP3, ACP4, ACP5, ACTR10, ACTR2, ADA, ADA2, ADAM8, ADORA2B, ADRB2, AGA, AGRN, AHNAK, AKR1B10, AKTIP, ANK2, ANK3, ANKFY1, ANKRD27, ANPEP, ANXA11, ANXA2, ANXA6, AP1B1, AP1G1, AP1M1, AP1M2, AP1S1, AP1S2, AP1S3, AP2A1, AP2A2, AP2B1, AP2M1, AP2S1, AP3B1, AP3D1, AP3M1, AP4M1, AP5B1, AP5M1, AP5S1, APOB, ARG1, ARHGAP45, ARL8A, ARL8B, ARRB1, ARRDC3, ARSA, ARSB, ARSD, ARSG, ARSK, ASAH1, ASS1, ATG14, ATG16L1, ATP10B, ATP11A, ATP11B, ATP11C, ATP13A2, ATP6AP1, ATP6AP2, ATP6V0A1, ATP6V0A2, ATP6V0A4, ATP6V0B, ATP6V0C, ATP6V0D1, ATP6V0D2, ATP6V0E1, ATP6V0E2, ATP6V1A, ATP6V1B2, ATP6V1C1, ATP6V1C2, ATP6V1D, ATP6V1E1, ATP6V1F, ATP6V1G1, ATP6V1H, ATP8A1, ATRAID, AZU1, B4GALT1, BACE1, BBC3, BCAN, BCL10, BECN1, BECN2, BGN, BIN1, BLOC1S1, BLOC1S2, BLOC1S3, BLOC1S4, BLOC1S5, BLOC1S6, BORCS5, BORCS6, BORCS7, BORCS8, BPI, BRI3, BST2, BTK, C3, C3AR1, C6orf120, C9orf72, CACNG2, CACNG3, CACNG4, CACNG5, CACNG7, CACNG8, CALCRL, CALR, CAP1, CAPN1, CAPN2, CAT, CBL, CBLIF, CCDC91, CCT2, CCT8, CCZ1, CCZ1B, CD164, CD1B, CD1C, CD1D, CD1E, CD34, CD63, CD68, CD74, CD81, CDC50A, CDIP1, CDX2, CEACAM6, CEACAM8, CFTR, CHGA, CHID1, CHIT1, CHMP1A, CHMP1B, CHMP2A, CHMP2B, CHMP3, CHMP4A, CHMP4B, CHMP4C, CHMP5, CHMP6, CHMP7, CKAP4, CLCN3, CLCN4, CLCN5, CLCN6, CLCN7, CLEC16A, CLN3, CLN5, CLN6, CLN8, CLNK, CLTA, CLTC, CLU, CLVS1, CLVS2, CMTM6, COL6A1, CORO1A, CP, CPLX2, CPNE1, CPNE3, CPPED1, CPQ, CREG1, CRHBP, CRYAB, CRYBA1, CSF3, CSF3R, CSPG4, CSPG5, CST7, CTBS, CTNS, CTSA, CTSB, CTSC, CTSD, CTSF, CTSG, CTSH, CTSK, CTSL, CTSO, CTSS, CTSV, CTSW, CTSZ, CUBN, CXCR2, CXCR4, CYB561, CYB561A3, CYB5R3, CYBRD1, DAB2, DAGLB, DCN, DDOST, DEF8, DEFA1, DEFA3, DEFA4, DENND3, DEPDC5, DNAJC13, DNAJC3, DNAJC5, DNASE2, DNASE2B, DOC2A, DPP4, DPP7, DRAM1, DRAM2, DSN1, DTX3L, DYNC1H1, DYNC1LI2, ECE1, EEF1A1, EEF1A2, EGF, EHD3, ELANE, ELAPOR1, ELAPOR2, ENPEP, ENPP1, ENTPD4, EPDR1, EPG5, EVA1A, FABP5, FAF2, FASLG, FFAR4, FHIP1B, FLCN, FLOT1, FMOD, FNBP1, FNIP1, FNIP2, FPR1, FRK, FTH1, FTL, FUCA1, FUCA2, FYCO1, GAA, GABARAP, GAK, GALC, GALNS, GBA1, GC, GCA, GCC2, GDAP2, GDI2, GFAP, GGA3, GGH, GIMAP5, GLA, GLB1, GLB1L, GLB1L2, GLB1L3, GLIPR1, GLMP, GM2A, GNA11, GNAI1, GNAI3, GNAQ, GNB1, GNB2, GNB4, GNLY, GNPTAB, GNPTG, GNS, GOPC, GPC1, GPC2, GPC3, GPC4, GPC5, GPC6, GPLD1, GPR137, GPR137B, GPR137C, GPR143, GPR15LG, GPRASP1, GRIN2B, GRN, GRP, GUSB, GYG1, GZMB, GZMH, HAP1, HAS2, HCK, HDAC6, HEBP2, HEXA, HEXB, HFE, HGS, HGSNAT, HLA-DMA, HLA-DMB, HLA-DOA, HLA-DOB, HLA-DPA1, HLA-DPB1, HLA-DQA1, HLA-DQA2, HLA-DQB1, HLA-DQB2, HLA-DRA, HLA-DRB1, HLA-DRB3, HLA-DRB4, HLA-DRB5, HLA-F, HMGXB4, HOOK1, HOOK2, HOOK3, HPS1, HPS4, HPS6, HPSE, HRG, HRNR, HSP90AA1, HSP90AB1, HSPA8, HSPG2, HYAL1, HYAL2, HYAL3, IDS, IDUA, IFI30, IFITM1, IFITM2, IFITM3, IFNAR1, IL1B, IL4I1, IMPDH1, INSR, IRAG2, IST1, ITFG2, ITM2C, KCNE1, KCNE2, KCNQ1, KERA, KICS2, KIF13A, KIF5B, KIT, KLC2, KLHL22, KPTN, KXD1, LAMP1, LAMP2, LAMP3, LAMP5, LAMTOR1, LAMTOR2, LAMTOR3, LAMTOR4, LAMTOR5, LAPTM4A, LAPTM4B, LAPTM5, LARS1, LAT, LAT2, LDLR, LGMN, LHCGR, LIPA, LITAF, LITAFD, LMBRD1, LNPEP, LPCAT1, LRBA, LRP1, LRP2, LRRC8A, LRRC8E, LRRK2, LUM, LYN, LYST, LYZ, M6PR, MAGT1, MAN2B1, MAN2B2, MANBA, MAP1LC3A, MAP6, MAPK1, MARCHF1, MARCHF2, MARCHF3, MARCHF8, MARCHF9, MBTPS1, MCOLN1, MCOLN3, MEAK7, MFSD1, MFSD12, MFSD8, MGRN1, MGST1, MILR1, MIOS, MLC1, MMD, MNDA, MPO, MPZ, MREG, MRGPRX2, MT3, MTM1, MTOR, MVB12A, MYH9, MYL11, MYO5A, MYO6, MYO7A, NAAA, NAGA, NAGLU, NAGPA, NAPG, NAPRT, NAPSA, NBR1, NCAN, NCF1, NCF2, NCF4, NCOA4, NCSTN, NDEL1, NDUFC2, NEDD4, NEU1, NEU3, NEU4, NFAM1, NHLRC3, NKG7, NPC1, NPC2, NPRL2, NPRL3, NR4A3, NSF, NSG1, NSG2, OCA2, OCIAD1, OCIAD2, OCLN, OCRL, OGN, OMD, ORM2, OSTM1, P2RX4, P2RX7, PA2G4, PADI2, PAX2, PCDHGA3, PCSK9, PCYOX1, PDE1C, PDGFRB, PGAP6, PI4K2A, PI4KB, PIGR, PIK3C3, PIK3CD, PIK3CG, PIK3R4, PIKFYVE, PINK1, PIP4K2A, PIP4K2B, PIP4P1, PIP4P2, PLA2G10, PLA2G15, PLA2G3, PLA2G4E, PLA2G5, PLAAT1, PLAAT3, PLAC8, PLBD1, PLBD2, PLD1, PLD3, PLEKHF1, PLEKHF2, PLEKHM1, PLEKHM2, POFUT3, PON2, PPT1, PPT2, PRCP, PRDX6, PRELP, PRF1, PRKCD, PRKN, PRSS16, PRSS2, PRSS57, PRTN3, PSAP, PSAPL1, PSEN1, PSEN2, PSMD1, PTGDR, PTGDS, PTGES2, PYCARD, PYGB, RAB12, RAB14, RAB20, RAB27A, RAB2A, RAB34, RAB37, RAB38, RAB39A, RAB3A, RAB3D, RAB44, RAB5C, RAB7A, RAB7B, RAB9A, RAB9B, RABGEF1, RAMP2, RAMP3, RAP1B, RASGRP1, RB1CC1, RBSN, RDH14, RETN, RHEB, RHOB, RILP, RMC1, RNASE2, RNASE3, RNASE6, RNASEK, RNASET2, RNF128, RNF13, RNF152, RNF157, RNF167, RNF183, RNF19B, ROCK2, RPS6KC1, RPTOR, RRAGA, RRAGB, RRAGC, RRAGD, RTN4, RUBCN, RUBCNL, S100A13, S100A7, SCARB1, SCARB2, SCN11A, SCYL2, SDC1, SDC2, SDC3, SDC4, SDCBP, SEC13, SEH1L, SERPINA3, SERPINB1, SERPINB13, SERPINB3, SFTPB, SFTPD, SGSH, SH3BP4, SHKBP1, SIAE, SIDT1, SIDT2, SLC11A1, SLC11A2, SLC12A4, SLC15A3, SLC15A4, SLC17A1, SLC17A2, SLC17A3, SLC17A4, SLC17A5, SLC26A11, SLC29A3, SLC2A6, SLC2A8, SLC30A2, SLC30A3, SLC30A4, SLC35F6, SLC36A1, SLC38A7, SLC38A9, SLC39A14, SLC39A8, SLC3A2, SLC44A2, SLC45A2, SLC46A3, SLC48A1, SLC49A4, SLC66A1, SLC7A14, SLC7A5, SLCO4C1, SMPD1, SNAP23, SNAP29, SNAPIN, SNCA, SNX1, SNX14, SNX16, SNX2, SNX27, SNX6, SOD1, SORL1, SORT1, SPAAR, SPACA7, SPAG9, SPG11, SPHK2, SPNS1, SPPL2A, SPPL2B, SPPL2C, SQSTM1, SRC, SRGN, SRPX, STARD3, STARD3NL, STK11IP, STOM, STS, STX3, STX7, STX8, STXBP2, SULT1C2, SURF4, SYK, SYNGR1, SYT11, SYT7, SYTL4, SZT2, TAB2, TASL, TCIRG1, TCN2, TECPR1, TFEB, TGFBRAP1, TIAL1, TINAG, TINAGL1, TLR3, TLR7, TLR8, TLR9, TM4SF5, TM6SF1, TM9SF1, TMBIM1, TMEM106B, TMEM150C, TMEM165, TMEM175, TMEM179B, TMEM192, TMEM25, TMEM59, TMEM63A, TMEM74, TMEM79, TMEM9, TMEM97, TMEM9B, TNFAIP3, TOLLIP, TOM1, TOM1L1, TPCN1, TPCN2, TPP1, TRAF3IP3, TRAK1, TRAPPC1, TREX1, TRIM17, TRIM23, TRIM29, TRIP10, TRPM2, TSC2, TSG101, TSLIG3A, TSPAN1, TTR, TUBB, TUBB4B, TXNDC5, TYR, UBA1, UBA52, UBXN6, UEVLD, UNC13D, UNC93B1, USP4, USP5, USP6, UVRAG, VAMP4, VAMP7, VAMP8, VAPA, VASN, VAT1, VCAN, VCP, VIPAS39, VLDLR, VMA12, VMA21, VMA22, VNN1, VPS11, VPS13A, VPS13B, VPS13C, VPS16, VPS18, VPS26A, VPS33A, VPS33B, VPS35, VPS36, VPS39, VPS41, VPS4A, VPS4B, VPS53, VPS54, VTI1B, WASHC5, WDR11, WDR24, WDR41, WDR45B, WDR48, WDR59, WDR81, ZFYVE16, ZFYVE26, ZKSCAN3, ZNRF1, ZNRF2

Column: 40246_2024_629_MOESM1_ESM.xlsx-Table_S5-Unnamed_1
Genes (40): ADAM8, ATP13A2, C3, CD34, CHMP1B, CLU, CP, CTSD, CTSF, CTSH, CXCR2, DCN, EEF1A1, EEF1A2, ENPEP, GPC3, HAP1, HPSE, ITFG2, KIT, KLC2, LAMTOR4, LAMTOR5, LAPTM4B, LDLR, PRELP, PSAP, RABGEF1, RRAGB, RRAGC, SDC1, SDC4, SNX1, SORT1, SRC, TSG101, TYR, VLDLR, VPS39, VPS4B

Column: 40246_2024_629_MOESM1_ESM.xlsx-Table_S6-Table_S6_Three_machine_learning_algorithms_analysis_results
Genes (22): C3, CD34, CLU, CP, CTSD, CTSH, ENPEP, GPC3, HPSE, ITFG2, KIT, KLC2, LDLR, PRELP, PSAP, RABGEF1, SDC4, SNX1, SORT1, TSG101, TYR, VPS39

Column: 40246_2024_629_MOESM1_ESM.xlsx-Table_S6-Unnamed_3
Genes (8): ADAM8, ATP13A2, CLU, EEF1A1, ENPEP, LAMTOR5, RABGEF1, VPS4B

Column: 40246_2024_629_MOESM1_ESM.xlsx-Table_S6-Unnamed_6
Genes (25): C3, CD34, CHMP1B, CLU, CP, CTSF, CTSH, CXCR2, EEF1A1, ENPEP, HAP1, ITFG2, KIT, KLC2, LAMTOR4, LAPTM4B, PRELP, PSAP, RABGEF1, SDC4, SNX1, SORT1, TSG101, TYR, VLDLR

Column: 40246_2024_629_MOESM1_ESM.xlsx-Table_S9-Unnamed_3
Genes (41): ADM, ANGPT1, ANGPT2, ANGPTL1, ANGPTL2, C3, CCL14, CCL2, CCL5, CXCL12, CXCL2, CXCL3, CXCL8, EDN1, FGF2, FGF7, GAS6, GRN, HBEGF, IGF1, IL1B, KITLG, LGALS9, MDK, MIF, NAMPT, PDGFA, PDGFB, PDGFD, PROS1, PTN, SEMA3A, SEMA3B, SEMA3C, SEMA3D, SEMA3F, TGFB1, TNF, TNFSF12, VEGFA, VEGFB

Column: 40246_2024_629_MOESM1_ESM.xlsx-Table_S9-Unnamed_4
Genes (32): ACKR1, ACKR3, AXL, CALCRL, CD44, CXCR4, EDNRA, EDNRB, EGFR, FGFR1, FGFR2, FGFR3, FLT1, HAVCR2, IGF1R, IL1R2, KDR, KIT, LRP1, NUCLEOLIN, PDGFRA, PDGFRB, PLXND1, PTPRC, SDC1, SDC2, SDC4, SORT1, TEK, TNFRSF12A, TNFRSF1A, TNFRSF1B

Column: 40246_2024_629_MOESM1_ESM.xlsx-Table_S9-Unnamed_9
Genes (47): ADM, ANGPT1, ANGPT2, ANGPTL1, ANGPTL2, ANGPTL4, AREG, C3, CCL14, CCL2, CCL21, CCL3, CCL3L1, CCL4, CCL5, CD40LG, CXCL12, CXCL2, CXCL3, CXCL8, EDN1, EREG, FGF7, GAS6, HBEGF, IGF1, LGALS9, MDK, MIF, NAMPT, PDGFA, PDGFB, PDGFD, PGF, POSTN, PROS1, PTN, SEMA3A, SEMA3C, SEMA3D, TGFB1, TGFB3, TNF, TNFSF12, TNFSF14, VEGFA, VEGFB
